Gene lists read by software from the paper's tables and supplementary files (Rummagene). Names were converted to human gene symbols, whatever the organism studied; row order is not kept.

Genes (215): ADCY5, ADRA2C, ALK, AP3B2, ASPHD1, ATP1A3, ATP2B2, BARHL1, BDNF, BICDL1, BRSK2, BSX, C1QL2, CACNA1A, CACNA1B, CACNA1H, CACNA2D2, CCDC33, CCDC92B, CDH22, CDH23, CEACAM3, CEACAM4, CEACAM7, CEACAM8, CELF4, CELF6, CELSR3, CES5A, CFAP65, CHAT, CHD5, CHRM4, CHRNB2, CIITA, CKMT1A, CLK2, COL22A1, CPLX2, CPLX3, CPNE4, CRHR2, CRTAC1, CYP4F12, CYP4F22, DGKG, DISP2, DISP3, DLGAP3, DLGAP4, DMD, DNAI1, DNAJC6, DPP6, DPYSL4, DRD2, E2F7, EPHB1, EXTL3, FAM110A, FAM24A, FBXO2, FERD3L, GDAP1L1, GJA10, GLRA1, GPR158, GPR19, GRIK3, GRIPAP1, GRM4, GRM8, HCRTR2, HES3, HHATL, HPCA, HTR1A, HTR3A, HTR5A, HTR6, IGSF21, INSM2, IPO13, IQSEC3, JPH3, KATNIP, KAZALD1, KCNAB2, KCNB1, KCNC3, KCNH2, KCNH4, KCNK9, KCNQ2, KCNS2, KCTD1, KCTD15, KIAA1549L, L1CAM, LHFPL5, LIN28A, LRTM2, MANEAL, MAPK8IP2, MAST1, MEGF11, MLN, MMP24, MUC16, MYO1A, MYT1, NAV1, NCAN, NDUFA12, NFASC, NKAIN1, NKX1-1, NMS, NOVA2, NPAS4, NPPB, NPTXR, NSF, NSG2, NTSR2, OGDHL, OGFOD3, OLFM1, OR1E2, OSBP2, PDE4C, PHACTR3, PHF21B, PKD2L1, PLCH2, PLPP4, PNPLA6, PPFIA3, PPP2R2B, PRB2, PRDM11, PSMF1, PTPRN, PTPRN2, RAP1GAP, RASL10B, RBFOX3, RIMS4, RPH3A, RPL38, RTN2, S100A7, S100A7A, SBK1, SCAMP5, SCG2, SCG3, SCGB1D1, SCRT1, SEC14L3, SELP, SERTAD4, SEZ6, SH2D3C, SHISA7, SHOX2, SIRT6, SLC12A5, SLC39A3, SLC5A11, SLC5A5, SLC6A17, SLC6A3, SLC8A3, SLIT1, SMIM17, SPNS2, SPPL2C, SPR, SRRM3, SST, STK32C, STMN3, SULT4A1, SV2B, SVOP, SYP, SYT2, SYT5, SYT7, TEKTL1, TERT, TLCD3B, TMED9, TMEM178B, TMEM181, TMEM198, TMEM233, TRIM67, TUBB3, UBAC1, UNC13A, UNC5A, VCX2, VGF, VRK3, VWA5B2, VWC2L, WSCD2, XKR6, XKR7, YIF1A, ZC3H18, ZNF831, ZNRF4
Column: mmc5.xlsx-Table_S4-Supplementary_Table_S4_Differentially_Bound_Down-regulated_Peak-Related_Genes_in_Flag-SOX3-HSV-1_vs_Flag-SOX3-Mock

Genes (5): AKT1, IFIT1, IFNB1, ISG15, SOX3
Column: mmc8.xlsx-Table_S7-Supplementary_Table_S7_The_primers_used_for_qPCR_in_this_study_are_listed_as_follows

Paper: PMC12826982
